Paper: PMC8685436
Gene lists read by software from the paper's tables and supplementary files (Rummagene). Names were converted to human gene symbols, whatever the organism studied; row order is not kept.

Column: fcell-09-772542.nxml--Direct_target
Caption: functions of ncRNAs in CRC. Detailed information on the network composition is shown in **Table 1**  List of ncRNA-target and the type of interaction present in the networkmiR-145BOP1miR-7EZH2miR-181a-5phnRNPUL2YAPmiR-222—3pmiR-141miR-194—5pmiR-218miR-93miR-126miR-193a-3pmiR-139—5pmiR-149—5pmiR-150—5pKLF2miR-15miR-126—5pmiR-663aDKK1DKK3OGTZNRF3RNF43APC2MELKMAGEA3/6MYCKLF4NanogCUL4AP53VEGFATRIM8p21BLNKPDGFRBFBXL3PEAK1ulk1PIAS3HIF1αIL17RDERBB4MALAT1SIRT1NOTCH2TGFBR2TIA1BimTNFAIP3ZEB1WTXRASA1IL-6TNF-αIL-17AIL-21PTENhMSH2ANLNF23KIF2AIPO7BIRC5NID1ZEB2LGR5QKI-5Snora75mt-Nd2VHLPDHBPDHA1DLDIDH3AFUT4ACLYMDH1BSDHAcalreticulinAxin1Gsk3bTgfbr2Bmpr1aSmad4Smad3Dkk1Il7RIl17RAGP130IL6RPAI1PPP1R11SNHG7N-MYCPdgfraAxlCOL4A2WASF1STC1LMTK3EMSYCAB39BAP31EGFRRAF1FAKIGF1RYY1ALDH1miR-34aDDX5miR-16—5pLin28miR-128SATB2miR-143miR-135amiR-214miR-1271NOP58
Genes (73): ZNRF3, KLF2, RAF1, RNF43, MSH2, BCAP31, CAB39, IL6, BLNK, TIA1, PIAS3, IDH3A, KIF2A, SATB2, PDHB, NID1, DKK1, COL4A2, TCEAL1, CALR, BIRC5, IPO7, ALDH1A1, YY1, IL17RD, YAP1, NOP58, TGFBR2, PDHA1, STC1, TRIM8, SIRT1, APC2, CUL4A, ACLY, BOP1, VHL, VEGFA, KLF4, PTEN, IL6R, ANLN, MELK, FUT4, PDGFRB, EZH2, IL17A, WASF1, FBXL3, MYC, IGF1R, DDX5, MDH1B, LMTK3, ZEB2, ZEB1, OGT, TNFAIP3, EGFR, LGR5, ERBB4, SDHA, SERPINE1, RASA1, PEAK1, PPP1R11, EMSY, AMER1, TP53, DKK3, PTK2, DLD, NOTCH2
